Paper: PMC8627072
Source: Rummagene, which extracts columns of genes from supplementary tables. Genes are given as human symbols even where the study used another organism, and not in the table's order.

Column: 12920_2021_Article_1096.nxml--Gene_Symbol
Caption: A total of 1**3**  The eight most upregulated and eight most downregulated circRNAs in GCFAM107BKIAA1328DNMBPFBXL18MTND5AKNAD1CALRDYRK1ASTARD9MFSD12SMAD7AHNAKNEAT1HNRNPH3SHC3MET
Genes (15): AHNAK, AKNAD1, CALR, DNMBP, DYRK1A, FAM107B, FBXL18, HNRNPH3, KIAA1328, MET, MFSD12, MT-ND5, SHC3, SMAD7, STARD9
